Paper: PMC13646049
Gene lists read by software from the paper's tables and supplementary files (Rummagene). Names were converted to human gene symbols, whatever the organism studied; row order is not kept.

Column: DataSheet1.pdf-0-APRIL
Genes (11): CCL1, CCL11, CCL13, CCL15, CCL2, CCL3, CCL4, CCL5, CCL7, CCL8, TNFSF13B

Column: DataSheet1.pdf-0-CCL17
Genes (11): CCL19, CCL20, CCL21, CCL22, CCL23, CCL24, CCL26, CCL27, CCL28, CXCL1, CXCL5

Column: DataSheet1.pdf-0-CXCL6
Genes (10): CX3CL1, CXCL10, CXCL11, CXCL12, CXCL13, CXCL16, CXCL8, CXCL9, EGF, FGF2

Column: DataSheet1.pdf-0-IL-2
Genes (9): IL10, IL11, IL13, IL3, IL4, IL5, IL6, IL7, IL9

Column: DataSheet1.pdf-0-sCD137
Genes (6): KITLG, TNF, TNFSF10, TPO, TSLP, XCL1

Column: DataSheet1.pdf-3-Cytokine_chemokine
Genes (15): CCL2, CCL24, CCL3, CCL4, CCL5, CCL8, CXCL1, CXCL10, CXCL11, CXCL12, CXCL8, CXCL9, IFNL1, TNF, VEGFA

Column: DataSheet1.pdf-4-IFIH1
Genes (7): ACTB, GAPDH, IFNB1, IRF7, ISG15, MX1, OAS1

Column: DataSheet1.pdf-5-Marker
Genes (6): CD14, CD40, CD80, CD83, CD86, ICAM1
